Paper: PMC9934860
Source: Rummagene, which extracts columns of genes from supplementary tables. Genes are given as human symbols even where the study used another organism, and not in the table's order.

Column: elife-76425-fig2-data1.xlsx-Sheet1-Unnamed_1
Caption: TSPAN5 as a bait. Among the clones identified (the full list is presented in **Figure 2—source data 1**)  List of the proteins identified with the yeast two-hybrid screening performed with full-length or C-terminal tail of TSPAN5 and individual data values for the bar graphs in panel D
Genes (33): ACSL6, ANKRD49, AP4S1, AQR, CCDC85A, CREB1, DCTN6, EDIL3, EIF1AX, EIF1B, EPRS1, GOLGA6C, GOLGA6L10, GOLGA6L9, GOLGA8A, GOLGA8B, GPM6A, HSPA5, KBTBD11, KLHL9, MGAT4A, NDFIP1, OSBPL1A, PAIP1, PCNP, PRKAB2, SECISBP2L, SLBP, SPCS2, SRSF7, USP50, USP8, YWHAZ
